Paper: PMC10768010 (part 2 of 2)
Source: Rummagene, which extracts columns of genes from supplementary tables. Genes are given as human symbols even where the study used another organism, and not in the table's order.

Column: Table_1.xlsx-S10-name
Caption: 2256 differentially expressed genes were found in non-ICU and ICU patients, respectively (details in **Supplementary Tables 1–3**)  Click here for additional data file
Genes (8): CDK1 CDK4 CSNK2A1 EIF2AK2 JAK3 MAPK10 PIM1 RELA

Column: Table_1.xlsx-S11-name
Caption: 2256 differentially expressed genes were found in non-ICU and ICU patients, respectively (details in **Supplementary Tables 1–3**)  Click here for additional data file
Genes (17): ACVR1 AKT1 CCND1 CDK1 CYCS GAPDH GSK3A GSK3B HDAC3 IKBKE IRAK1 JAK3 MAPK10 PIK3R1 PRKACA RAC2 SREBF1

Column: Table_1.xlsx-S12-node1
Caption: 2256 differentially expressed genes were found in non-ICU and ICU patients, respectively (details in **Supplementary Tables 1–3**)  Click here for additional data file
Genes (30): AKT1 AKT2 AKT3 CDK4 CSNK2A1 EGR1 EP300 ETS1 GATA2 HIF1A JAK1 JAK2 JAK3 MAPK1 MAPK14 MAPK3 NFATC1 PIM1 PPP2CA PRKACA PTK2B RELA RHOA ROCK1 SMAD3 SOS1 SP1 SPI1 STAT3 TGFB1

Column: Table_1.xlsx-S12-node2
Caption: 2256 differentially expressed genes were found in non-ICU and ICU patients, respectively (details in **Supplementary Tables 1–3**)  Click here for additional data file
Genes (33): AKT1 AKT2 AKT3 ALDOA EGR1 EP300 ETS1 GATA1 GATA2 GNA15 HIF1A HPSE HSPB1 JAK1 JAK2 MAPK1 MAPK14 MAPK3 NFATC1 PDGFA PPP2CA PRKACA PTK2B RHOA ROCK1 SMAD3 SOS1 SP1 SPI1 STAT3 TBXA2R TGFB1 TIMP1

Column: Table_1.xlsx-S12-node
Caption: 2256 differentially expressed genes were found in non-ICU and ICU patients, respectively (details in **Supplementary Tables 1–3**)  Click here for additional data file
Genes (38): AKT1 AKT2 AKT3 ALDOA CDK4 CSNK2A1 EGR1 EP300 ETS1 GATA1 GATA2 GNA15 HIF1A HPSE HSPB1 JAK1 JAK2 JAK3 MAPK1 MAPK14 MAPK3 NFATC1 PDGFA PIM1 PPP2CA PRKACA PTK2B RELA RHOA ROCK1 SMAD3 SOS1 SP1 SPI1 STAT3 TBXA2R TGFB1 TIMP1

Column: Table_1.xlsx-S13-node1
Caption: 2256 differentially expressed genes were found in non-ICU and ICU patients, respectively (details in **Supplementary Tables 1–3**)  Click here for additional data file
Genes (72): AKT1 AKT2 ARHGDIA CAPN1 CAPN2 CASP3 CCND1 CCND3 CD247 CDK1 CREBBP CSK CTTN E2F1 EGR1 ETS1 EZR FYN GAPDH GATA2 GNAQ GRB2 GSK3B HDAC1 HDAC3 HIF1A HSPB1 IKBKE IKBKG IRAK1 ITGB1 ITGB2 ITGB3 JAK1 JAK3 MAP2K2 MAPK1 MAPK14 MAPK3 NFKB1 PFN1 PIK3R1 PIM1 PIM2 PPP1CA PPP2R5D PRKACA PRKCD PRKCE PRKCQ PTK2B PXN RAC2 RAF1 RELA RHOA SHC1 SMAD3 SOS1 SP1 SPI1 SRC SRF STAT1 STAT3 SYK TGFB1 TRIM28 TWIST1 VASP YWHAH ZYX

Column: Table_1.xlsx-S13-node2
Caption: 2256 differentially expressed genes were found in non-ICU and ICU patients, respectively (details in **Supplementary Tables 1–3**)  Click here for additional data file
Genes (69): ACTB AKT2 ALDOA ARHGDIA CAPN1 CAPN2 CASP3 CCND3 CD247 CREBBP CSK CTTN E2F1 EGR1 ETS1 EZR FLNA FYN GATA1 GATA2 GNA15 GNAQ GRB2 HDAC1 HIF1A HPSE HSPB1 IKBKG ILK ITGB1 ITGB2 ITGB3 JAK1 MAP2K2 MAPK1 MAPK14 MAPK3 NFKB1 PFN1 PIM1 PIM2 PPP1CA PPP2R5D PRKAR1B PRKCD PRKCE PRKCQ PTK2B PXN RAF1 RELA RHOA SHC1 SMAD3 SOS1 SP1 SPI1 SRC SRF STAT1 STAT3 SYK TGFB1 TIMP1 TRIM28 TWIST1 VASP YWHAH ZYX

Column: Table_1.xlsx-S13-node
Caption: 2256 differentially expressed genes were found in non-ICU and ICU patients, respectively (details in **Supplementary Tables 1–3**)  Click here for additional data file
Genes (81): ACTB AKT1 AKT2 ALDOA ARHGDIA CAPN1 CAPN2 CASP3 CCND1 CCND3 CD247 CDK1 CREBBP CSK CTTN E2F1 EGR1 ETS1 EZR FLNA FYN GAPDH GATA1 GATA2 GNA15 GNAQ GRB2 GSK3B HDAC1 HDAC3 HIF1A HPSE HSPB1 IKBKE IKBKG ILK IRAK1 ITGB1 ITGB2 ITGB3 JAK1 JAK3 MAP2K2 MAPK1 MAPK14 MAPK3 NFKB1 PFN1 PIK3R1 PIM1 PIM2 PPP1CA PPP2R5D PRKACA PRKAR1B PRKCD PRKCE PRKCQ PTK2B PXN RAC2 RAF1 RELA RHOA SHC1 SMAD3 SOS1 SP1 SPI1 SRC SRF STAT1 STAT3 SYK TGFB1 TIMP1 TRIM28 TWIST1 VASP YWHAH ZYX

Column: Table_1.xlsx-S14-nonicu_pgs
Caption: 2256 differentially expressed genes were found in non-ICU and ICU patients, respectively (details in **Supplementary Tables 1–3**)  Click here for additional data file
Genes (10): ALDOA GATA1 GNA15 HPSE HSPB1 PDGFA PRKACA PRKAR1B TBXA2R TIMP1

Column: Table_1.xlsx-S15-Gene
Caption: 2256 differentially expressed genes were found in non-ICU and ICU patients, respectively (details in **Supplementary Tables 1–3**)  Click here for additional data file
Genes (16): ACTB ALDOA FLNA GATA1 GATA2 GNA15 HPSE HSPB1 ILK PDGFA PRKACA PRKAR1A PRKAR1B SELP TBXA2R TIMP1

Column: Table_1.xlsx-S15-ICUGene
Caption: 2256 differentially expressed genes were found in non-ICU and ICU patients, respectively (details in **Supplementary Tables 1–3**)  Click here for additional data file
Genes (15): ACTB ALDOA CD40 FLNA GATA1 GATA2 GNA15 HPSE HSPB1 ILK PIK3R1 PRKACA PRKAR1B SELP TIMP1

Column: Table_1.xlsx-S16-GENE_NAME
Caption: 2256 differentially expressed genes were found in non-ICU and ICU patients, respectively (details in **Supplementary Tables 1–3**)  Click here for additional data file
Genes (2120): A1BG A2M AADAT AAK1 AANAT AASS ABAT ABCA1 ABCB1 ABCB11 ABCC1 ABCC2 ABCC5 ABCC8 ABCC9 ABCG2 ABL1 ABL2 ACAA1 ACACA ACACB ACAD8 ACADM ACADS ACADSB ACAT1 ACE ACE2 ACHE ACLY ACOX1 ACP1 ACP3 ACSL1 ACSL4 ACSS2 ACTA1 ACTG1 ACTN1 ACVR1 ACVR1B ACY1 ADA ADAM28 ADCY1 ADCY2 ADCY5 ADH1A ADH1B ADH1C ADH4 ADH5 ADH7 ADK ADORA1 ADORA2A ADORA2B ADORA3 ADRA1A ADRA1B ADRA1D ADRA2A ADRA2B ADRA2C ADRB1 ADRB2 ADRB3 ADSS1 ADSS2 AFM AGT AGTR1 AGXT AGXT2 AHCY AHR AHSG AHSP AIFM1 AKR1A1 AKR1B1 AKR1B10 AKR1C1 AKR1C2 AKR1C3 AKR1C4 AKR1D1 AKT1 ALAD ALAS1 ALAS2 ALB ALDH18A1 ALDH1A1 ALDH1A2 ALDH1A3 ALDH1B1 ALDH2 ALDH3A1 ALDH3A2 ALDH3B1 ALDH3B2 ALDH4A1 ALDH5A1 ALDH6A1 ALDH7A1 ALDH9A1 ALDOA ALK ALKBH2 ALKBH3 ALOX5 ALPG AMD1 AMN AMT AMY2A AMY2B ANKK1 ANO1 ANPEP ANXA1 ANXA2 ANXA3 ANXA4 ANXA5 AOC1 AOC3 AOX1 APCS APLP1 APLP2 APOA1 APOA2 APOA4 APOB APOBEC1 APOBR APOC2 APOC3 APOD APOE APOH APOL1 APP APRT AQP1 AR ARF1 ARG1 ARG2 ARL2 AS3MT ASGR2 ASIC1 ASIC2 ASMT ASNS ASPA ASPG ASPH ASRGL1 ASS1 ATF1 ATF2 ATF3 ATF4 ATF5 ATF6 ATF7 ATIC ATM ATOX1 ATP1A1 ATP1A2 ATP1A3 ATP2A1 ATP2A2 ATP2B1 ATP2B2 ATP2B3 ATP2B4 ATP2C1 ATP2C2 ATP4A ATP4B ATP5F1D ATP6AP1 ATP6V0A1 ATP6V0A2 ATP6V0A4 ATP6V0B ATP6V0C ATP6V0D1 ATP6V0D2 ATP6V0E1 ATP6V0E2 ATP6V1A ATP6V1B1 ATP6V1B2 ATP6V1C1 ATP6V1C2 ATP6V1D ATP6V1E1 ATP6V1E2 ATP6V1F ATP6V1G1 ATP6V1G2 ATP6V1G3 ATP6V1H AURKA AURKB AURKC AVPR1A AVPR1B AVPR2 AXL AZGP1 AZIN2 B2M B4GALT1 B4GALT4 BAAT BBOX1 BCAT1 BCAT2 BCHE BCL2 BCL2L1 BCR BDH1 BDKRB1 BDKRB2 BDNF BECN1 BGLAP BHMT BHMT2 BIRC5 BLK BLVRA BLVRB BMP2K BMPR1A BMPR1B BMPR2 BMX BRAF BRCC3 BST1 BTK C1QA C1QB C1QBP C1QC C1R C1S C3 C4A C4B C4BPA C4BPB C5 C8A C8B C8G C9 CA1 CA10 CA11 CA12 CA13 CA14 CA2 CA3 CA4 CA5A CA5B CA6 CA7 CA8 CA9 CACNA1A CACNA1B CACNA1C CACNA1D CACNA1E CACNA1F CACNA1G CACNA1H CACNA1I CACNA1S CACNA2D1 CACNA2D2 CACNA2D3 CACNA2D4 CACNB1 CACNB2 CACNB3 CACNB4 CACNG1 CACNG2 CACNG3 CACNG4 CACNG5 CACNG6 CACNG7 CACNG8 CADPS CADPS2 CALB2 CALCA CALCB CALCR CALCRL CALM1 CALM2 CALM3 CALR CALR3 CALY CAMK1 CAMK1D CAMK1G CAMK2A CAMK2B CAMK2D CAMK2G CAMKK1 CAMKK2 CAMLG CANX CAPS CARS1 CARS2 CARTPT CASK CASP1 CASP3 CASP9 CASQ1 CASQ2 CASR CAT CBR1 CBS CBX5 CCDC51 CCKAR CCKBR CCL2 CCL8 CCND1 CCR4 CCR5 CCS CD163 CD19 CD1A CD2 CD22 CD247 CD274 CD33 CD38 CD3D CD3E CD3G CD4 CD44 CD52 CD55 CD79B CD80 CD86 CDA CDC42BPG CDH11 CDH5 CDK1 CDK15 CDK16 CDK17 CDK2 CDK4 CDK6 CDKL1 CDKL2 CDKN1A CDO1 CEL CES1 CFB CFH CFI CFL1 CFTR CHAT CHEK1 CHEK2 CHP1 CHRM1 CHRM2 CHRM3 CHRM4 CHRM5 CHRNA1 CHRNA10 CHRNA2 CHRNA3 CHRNA4 CHRNA5 CHRNA6 CHRNA7 CHRNA9 CHRNB2 CHRNB3 CHRNB4 CHUK CIB1 CIB2 CILK1 CIT CKB CKM CKMT1A CKMT2 CKS1B CLASP1 CLCN2 CLEC3B CLEC4E CLIC1 CLK1 CLK2 CLK3 CLK4 CLU CMPK1 CMTR1 CNGA1 CNR1 CNR2 COL1A1 COL2A1 COL3A1 COMT COQ8A COQ8B COX4I1 COX5A COX5B COX6A2 COX6B1 COX6C COX7A1 COX7B COX7C COX8A COXFA4 COXFA4L2 CP CPB1 CPB2 CPE CPN1 CPN2 CPNE1 CPQ CPS1 CPT1A CPT2 CRAT CRBN CREB1 CRH CROT CRYZ CS CSAD CSF1R CSF2RA CSF2RB CSF3R CSK CSN3 CSNK1A1 CSNK2A1 CSNK2A2 CSTB CTDSP1 CTH CTLA4 CTNNB1 CTNS CTPS1 CTRB1 CTSD CTSL CTSS CUBN CXCL10 CXCL12 CXCR1 CXCR4 CYB5A CYB5R1 CYB5R3 CYBA CYBB CYCS CYP11A1 CYP11B1 CYP11B2 CYP17A1 CYP19A1 CYP1A2 CYP1B1 CYP21A2 CYP26A1 CYP26B1 CYP26C1 CYP27B1 CYP2B6 CYP2C19 CYP2C8 CYP2C9 CYP2D6 CYP2E1 CYP3A4 CYP3A43 CYP3A5 CYP3A7 CYP4A11 CYP51A1 CYSLTR1 CYSLTR2 DAND5 DAO DAPK1 DAPK2 DAPK3 DARS1 DARS2 DBH DCD DCK DCLK1 DCLK2 DCLK3 DDAH1 DDC DDR1 DDR2 DGAT2 DGKA DGKB DGKD DGKE DGKG DGKH DGKI DGKK DGKQ DGKZ DHCR7 DHFR DHODH DHRS3 DHRS4 DIO3 DLAT DLD DLG4 DMD DNMT1 DNMT3A DNMT3B DNPEP DPEP1 DPP4 DPYD DRD1 DRD2 DRD3 DRD4 DRD5 DSP DYRK1A DYRK1B EARS2 EBP ECHS1 EDNRA EDNRB EEF1A1 EEF2 EGF EGFR EGLN1 EGLN2 EGLN3 EHHADH EIF2AK1 EIF2AK2 EIF2AK4 EIF4A1 EIF6 ELANE ELN ELOVL2 ELOVL4 ELOVL5 ENO1 ENPEP ENPP1 EPCAM EPHA1 EPHA2 EPHA3 EPHA4 EPHA5 EPHA6 EPHA7 EPHA8 EPHB1 EPHB2 EPHB4 EPHB6 EPOR EPRS1 EPX ERBB2 ERBB3 ERBB4 ERN1 ERO1B ESD ESR1 ESR2 ESRRA ESRRB ESRRG ETFDH EZH1 EZH2 F10 F11 F12 F13A1 F13B F2 F2R F2RL3 F3 F5 F7 F8 F9 FAAH FABP2 FABP6 FADS1 FADS2 FARS2 FARSA FARSB FASN FBN2 FBN3 FBP1 FCER1A FCER1G FCGR1A FCGR2A FCGR2B FCGR2C FCGR3A FCGR3B FCN3 FDPS FDX1 FDXR FECH FEN1 FER FES FFAR1 FFAR4 FGA FGB FGF1 FGF19 FGF2 FGF23 FGF4 FGFR1 FGFR2 FGFR3 FGFR4 FGG FGR FKBP1A FLT1 FLT3 FLT4 FN1 FNTA FNTB FOLH1 FOLR1 FOLR2 FOLR3 FOS FPGS FPR1 FRK FSHR FTCD FTH1 FTL FUBP1 FXN FXYD2 FYN G6PD GAA GABBR1 GABBR2 GABRA1 GABRA2 GABRA3 GABRA4 GABRA5 GABRA6 GABRB1 GABRB2 GABRB3 GABRD GABRE GABRG1 GABRG2 GABRG3 GABRP GABRQ GABRR1 GAD1 GAD2 GADL1 GAK GAMT GANAB GANC GAPDH GAPDHS GART GAST GATM GBA1 GC GCA GCAT GCDH GCGR GCLC GCLM GDNF GFER GFUS GGCX GGPS1 GGT1 GHR GHRHR GHSR GJA1 GLA GLB1 GLDC GLO1 GLP1R GLP2R GLRA1 GLRA2 GLRA3 GLRB GLRX GLRX2 GLS GLS2 GLT6D1 GLTP GLUD1 GLUD2 GLUL GLYAT GLYATL1 GLYATL2 GM2A GMPS GNG2 GNMT GNRHR GOT1 GOT2 GP1BA GP9 GPBAR1 GPD1 GPER1 GPHN GPI GPR12 GPR18 GPR35 GPR55 GPRC5A GPT GPT2 GPX1 GPX2 GPX3 GPX4 GPX5 GPX6 GPX7 GRB2 GRIA1 GRIA2 GRIA3 GRIA4 GRIK1 GRIK2 GRIK3 GRIK4 GRIK5 GRIN1 GRIN2A GRIN2B GRIN2C GRIN2D GRIN3A GRIN3B GRM1 GRM4 GRM5 GRM7 GRM8 GSK3A GSK3B GSN GSR GSS GSTA1 GSTA2 GSTA3 GSTA4 GSTA5 GSTK1 GSTM1 GSTM2 GSTM3 GSTM4 GSTM5 GSTO1 GSTO2 GSTP1 GSTT1 GSTT2 GSTT2B GSTZ1 GUCY1A2 GUCY2C H1-4 H6PD HABP2 HABP4 HADH HADHA HAGH HAO1 HAO2 HAPLN1 HAPLN3 HAPLN4 HBA1 HBB HCAR2 HCAR3 HCK HCN2 HCRT HCRTR1 HCRTR2 HDAC1 HDAC10 HDAC11 HDAC2 HDAC3 HDAC4 HDAC5 HDAC6 HDAC7 HDAC8 HDAC9 HDC HDGF HEPHL1 HEXB HGF HGS HIBADH HIF1A HINT1 HIPK2 HIPK3 HLA-A HLA-B HLA-DQA2 HLA-DQB1 HLA-DRA HLA-DRB1 HLA-DRB3 HLA-DRB4 HLA-DRB5 HLCS HM13 HMGB1 HMGCR HMMR HMOX1 HMOX2 HNF4A HNF4G HNMT HNRNPA2B1 HNRNPH1 HNRNPH3 HNRNPL HOXA10 HP HPD HPGD HPGDS HPR HPRT1 HPX HRG HRH1 HRH2 HRH3 HRH4 HRNR HSD11B1 HSD11B2 HSD17B1 HSD17B10 HSD17B2 HSD17B3 HSD17B4 HSD17B7 HSD17B8 HSD3B1 HSD3B2 HSP90AA1 HSP90B1 HSPA13 HSPA5 HSPA8 HSPD1 HSPG2 HTATIP2 HTR1A HTR1B HTR1D HTR1E HTR1F HTR2A HTR2B HTR2C HTR3A HTR3B HTR3C HTR3D HTR3E HTR4 HTR5A HTR6 HTR7 HTT IAPP ICAM1 IDE IDH1 IDH2 IDH3A IDH3B IDH3G IDO1 IFNAR1 IFNAR2 IFNG IFNGR1 IFNGR2 IGF1R IGF2R IGFALS IGFBP3 IGFBP7 IGLL1 IGSF10 IKBKB IKBKE IL11RA IL12B IL15 IL17A IL1A IL1B IL1R1 IL1RN IL2 IL23A IL2RA IL2RB IL2RG IL3 IL3RA IL4I1 IL4R IL5 IL5RA IL6 IL6R IMPA1 IMPA2 IMPDH1 IMPDH2 IMPG2 INS INSR INSRR IRAK1 IRAK3 IRAK4 ISYNA1 ITGA2B ITGA4 ITGAL ITGAV ITGAX ITGB1 ITGB3 ITGB7 ITIH1 ITIH2 ITIH3 ITIH4 ITK ITPA ITPR1 ITPR2 ITPR3 IVD JAK1 JAK2 JAK3 JCHAIN JDP2 JUN JUP KARS1 KCNA1 KCNA10 KCNA2 KCNA3 KCNA4 KCNA5 KCNA6 KCNA7 KCNB1 KCNB2 KCNC1 KCNC2 KCNC3 KCND1 KCND2 KCND3 KCNH1 KCNH2 KCNH6 KCNH7 KCNJ1 KCNJ10 KCNJ11 KCNJ12 KCNJ14 KCNJ15 KCNJ2 KCNJ3 KCNJ4 KCNJ5 KCNJ6 KCNJ8 KCNJ9 KCNK1 KCNK2 KCNK3 KCNK6 KCNK9 KCNMA1 KCNMB1 KCNMB2 KCNMB3 KCNMB4 KCNN1 KCNN2 KCNN3 KCNN4 KCNQ1 KCNQ2 KCNQ3 KCNQ4 KCNQ5 KDM5D KDR KEAP1 KIT KLK1 KLK3 KLKB1 KNG1 KRT1 KRT10 KRT12 KRT14 KRT16 KRT2 KRT5 KRT6A KRT7 KRT8 KRT9 KRTAP5-2 KYAT1 KYAT3 KYNU L1CAM LALBA LATS1 LAYN LCK LCN1 LCT LDHA LDHAL6A LDHAL6B LDHB LDHC LDLR LEF1 LEPR LGALS3 LHCGR LIAS LIG1 LIG3 LIMK1 LIMK2 LIPF LIPT1 LMAN1 LPA LPL LRAT LRG1 LRP1 LRP2 LRRK2 LSM6 LTA LTA4H LTC4S LTF LTK LUM LY96 LYN LYZ M6PR MAEA MAOA MAOB MAP1A MAP2 MAP2K1 MAP2K2 MAP2K3 MAP2K5 MAP2K6 MAP3K1 MAP3K10 MAP3K11 MAP3K12 MAP3K13 MAP3K15 MAP3K19 MAP3K2 MAP3K20 MAP3K3 MAP3K4 MAP3K6 MAP3K9 MAP4 MAP4K1 MAP4K2 MAP4K3 MAP4K4 MAP4K5 MAPK1 MAPK10 MAPK11 MAPK12 MAPK13 MAPK14 MAPK15 MAPK3 MAPK4 MAPK6 MAPK7 MAPK8 MAPK8IP1 MAPK9 MAPKAPK5 MAPT MARCO MARK1 MARK2 MARK3 MARK4 MAST1 MAT1A MAT2A MATK MB MC1R MC2R MC3R MC4R MC5R MCCC1 MCCC2 MCFD2 MCHR1 MCL1 MDH1 MDH2 MDM2 ME1 ME2 ME3 MELK MERTK MET METAP2 MGAM MGMT MGST1 MGST2 MGST3 MINK1 MKNK1 MKNK2 MLNR MMAA MMACHC MME MMP12 MMP2 MMP25 MMP9 MMUT MOCOS MPG MPL MPO MR1 MRC1 MS4A1 MS4A2 MSMO1 MST1R MT-ATP6 MT-CO1 MT-CO2 MT-CO3 MT-ND1 MT-ND2 MT-ND3 MT-ND4 MT-ND4L MT-ND5 MT-ND6 MT1A MT1B MT1E MT1F MT1G MT1H MT1HL1 MT1M MT1X MT2A MT3 MT4 MTAP MTF1 MTHFD1 MTHFD2 MTHFR MTNR1A MTNR1B MTOR MTR MTRR MTTP MUSK MYC MYLK MYLK2 MYLK3 MYLK4 MYO3A NAAA NADSYN1 NAGA NAGK NAGLU NAGPA NAGS NARS1 NARS2 NCAN NCF1 NCF2 NCF4 NCOA2 NCS1 NDUFA1 NDUFA10 NDUFA11 NDUFA12 NDUFA13 NDUFA2 NDUFA3 NDUFA5 NDUFA6 NDUFA7 NDUFA8 NDUFA9 NDUFAB1 NDUFB1 NDUFB10 NDUFB2 NDUFB3 NDUFB4 NDUFB5 NDUFB6 NDUFB7 NDUFB8 NDUFB9 NDUFC1 NDUFC2 NDUFS1 NDUFS2 NDUFS3 NDUFS4 NDUFS5 NDUFS6 NDUFS7 NDUFS8 NDUFV1 NDUFV2 NDUFV3 NECTIN4 NEIL1 NEIL2 NEK1 NEK11 NEK2 NEK3 NEK4 NEK5 NEK9 NEU1 NEU2 NFATC1 NFKB1 NFKB2 NFKBIA NFS1 NGF NID1 NIM1K NISCH NME1 NNMT NNT NOD2 NOLC1 NOMO1 NOS1 NOS2 NOS3 NOX1 NPC1L1 NPPB NPR1 NPR2 NPR3 NPSR1 NPY NPY2R NQO1 NQO2 NR0B1 NR1H2 NR1H3 NR1H4 NR1I2 NR1I3 NR3C1 NR3C2 NR4A3 NRXN1 NSDHL NT5E NTRK1 NTRK2 NTRK3 NTSR2 NUAK1 NUAK2 NUCB1 NUCB2 OAT OAZ1 OBP2A ODC1 OGA OGDH OGFOD1 OGFOD2 OPLAH OPRD1 OPRK1 OPRL1 OPRM1 ORM1 ORM2 OTC OXSR1 OXT OXTR P2RX4 P2RY12 P3H1 P3H2 P3H3 P4HA1 P4HB P4HTM PADI4 PAEP PAH PAICS PAK1 PAK2 PAK3 PAK4 PAK5 PAK6 PAM PANX1 PAPSS1 PARK7 PARP1 PARP2 PARP3 PC PCCA PCCB PCNA PCSK1 PCSK2 PCSK9 PCYT1A PCYT1B PDCD1 PDCD6 PDE10A PDE11A PDE1A PDE1B PDE1C PDE2A PDE3A PDE3B PDE4A PDE4B PDE4C PDE4D PDE5A PDE6A PDE6B PDE6C PDE6G PDE6H PDE7A PDE7B PDE8A PDE8B PDE9A PDGFRA PDGFRB PDHA1 PDHA2 PDHB PDIA3 PDK1 PDK4 PDPK1 PDXK PDXP PEBP1 PECR PEF1 PF4 PFAS PGA5 PGAM1 PGD PGF PGK1 PGLYRP2 PGR PGRMC1 PHB2 PHGDH PHKG1 PHOSPHO1 PHYH PHYKPL PI4KB PIK3C2B PIK3C2G PIK3CA PIK3CB PIK3CD PIK3CG PIK3R1 PIK3R2 PIK3R3 PIM1 PIM3 PIP4K2B PIP4K2C PIPOX PKLR PKM PKMYT1 PKN1 PKN2 PLA2G10 PLA2G1B PLA2G2A PLA2G2D PLA2G2E PLA2G4A PLAT PLAU PLAUR PLD1 PLD2 PLEKHA1 PLG PLIN3 PLK1 PLK2 PLK3 PLK4 PLOD1 PLOD2 PLOD3 PLPBP PML PMP2 PNLIP PNP PNPO POLA1 POLA2 POLB POLE POLE2 POLE3 POLE4 POMC PON1 POR PPARA PPARD PPARG PPARGC1B PPAT PPBP PPCDC PPIA PPIF PPP2CA PPP2CB PPP3R2 PPT1 PRDX1 PRDX2 PRDX5 PRDX6 PRG2 PRKAA1 PRKAA2 PRKAB1 PRKAB2 PRKACA PRKACB PRKAG1 PRKAG2 PRKAG3 PRKCA PRKCB PRKCD PRKCE PRKCG PRKCI PRKCQ PRKCZ PRKD1 PRKDC PRKG2 PRLR PRNP PROC PROCR PROS1 PRP4K PRSS1 PSAT1 PSG5 PSMB1 PSMB10 PSMB2 PSMB5 PSMB8 PSMB9 PSME1 PSPH PTAFR PTGDR PTGDR2 PTGDS PTGER1 PTGER2 PTGER3 PTGER4 PTGES3 PTGFR PTGIR PTGIS PTGR2 PTGS1 PTGS2 PTH1R PTH2R PTK2 PTK2B PTK6 PTPN12 PTPN4 PTPN6 PTPRE PTPRS PTS PYCR1 PYCR2 PYGB PYGM PZP QDPR QPRT RAC1 RAC2 RACK1 RAF1 RAMP1 RAMP2 RAMP3 RANBP1 RARA RARB RARG RARRES1 RB1 RBP1 RBP4 RCAN1 RDH11 RDH12 RDH13 RDH14 RDH5 RDH8 RELA REN RENBP RET RETSAT RFK RGN RHD RHO RHOB RIC3 RIOK1 RIOK2 RIOK3 RIPK1 RIPK2 RIPK4 RNASE1 RNASE3 ROCK1 ROCK2 RORA RORB ROS1 RPE65 RPL3 RPS2 RPS6KA1 RPS6KA3 RPS6KA4 RPS6KA6 RPSA RRM1 RRM2 RRM2B RTCB RXRA RXRB RXRG RYR1 RYR2 S100A1 S100A12 S100A13 S100A16 S100A2 S100A4 S100A6 S100A7 S100A8 S100A9 S100B S100P S1PR1 S1PR3 S1PR4 S1PR5 SBK1 SBK3 SCLY SCN10A SCN11A SCN1A SCN1B SCN2A SCN2B SCN3A SCN3B SCN4A SCN4B SCN5A SCN7A SCN8A SCN9A SCNN1A SCNN1B SCNN1D SCNN1G SCO1 SCTR SDC2 SDHA SDHD SDS SDSL SEC14L2 SEC14L3 SEC14L4 SELE SELENOP SELP SEMG1 SEMG2 SEPSECS SERPINA1 SERPINA3 SERPINA4 SERPINA5 SERPINA6 SERPINA7 SERPINB2 SERPINB3 SERPINB6 SERPINB9 SERPINC1 SERPIND1 SERPINE1 SERPINF1 SERPINF2 SERPING1 SF3A2 SFPQ SFRP4 SGK1 SGK3 SGPL1 SH2B3 SHBG SHMT1 SHMT2 SI SIGMAR1 SIK1 SIK2 SIK3 SIRT5 SIVA1 SLAMF7 SLC11A2 SLC12A1 SLC12A2 SLC12A3 SLC12A4 SLC12A5 SLC12A6 SLC12A7 SLC15A1 SLC15A2 SLC16A1 SLC16A2 SLC16A3 SLC16A4 SLC16A5 SLC16A6 SLC16A7 SLC16A8 SLC18A1 SLC18A2 SLC1A1 SLC1A2 SLC1A3 SLC1A5 SLC1A6 SLC1A7 SLC22A11 SLC22A12 SLC22A4 SLC22A5 SLC22A6 SLC22A7 SLC22A8 SLC25A12 SLC25A13 SLC25A15 SLC25A2 SLC25A20 SLC25A29 SLC25A4 SLC25A5 SLC25A6 SLC29A1 SLC29A2 SLC29A4 SLC2A1 SLC2A2 SLC38A1 SLC38A2 SLC38A3 SLC38A4 SLC52A2 SLC5A2 SLC5A5 SLC5A6 SLC6A1 SLC6A2 SLC6A3 SLC6A4 SLC6A8 SLC7A1 SLC7A11 SLC7A2 SLC7A3 SLC7A4 SLC7A7 SLC7A8 SLC8A1 SLC9A1 SLC9A3 SLCO1B1 SLCO1B3 SLCO2B1 SLK SMN2 SMO SMPD1 SNAP25 SNCA SNRK SOAT1 SOD1 SORD SOST SPARC SPTLC1 SPTLC2 SPTLC3 SQLE SRC SRD5A1 SRD5A2 SRD5A3 SREBF1 SRI SRMS SRPK2 SRR SRSF1 SSTR1 SSTR2 SSTR3 SSTR4 SSTR5 ST14 STAB2 STAT5B STIP1 STK10 STK16 STK17A STK17B STK24 STK26 STK3 STK32A STK33 STK35 STK36 STK38 STK38L STK39 STMN4 SUCNR1 SULT1E1 SULT2B1 SV2A SYK SYT2 SYTL4 TAAR1 TAB1 TAC3 TACR1 TACSTD2 TAOK1 TAOK2 TAOK3 TARS1 TARS2 TAS1R2 TAS2R16 TAT TBK1 TBXAS1 TCIRG1 TCN1 TEC TEK TERT TESK1 TESMIN TF TFF1 TFF2 TFPI TFR2 TFRC TGFB1 TGFBR1 TGFBR2 TGM2 TH THBD THRA THRB TIE1 TK2 TKT TLK1 TLK2 TLR2 TLR4 TLR7 TLR8 TLR9 TMLHE TNF TNFAIP6 TNFRSF17 TNFRSF1A TNFRSF1B TNFRSF8 TNFSF11 TNFSF13B TNIK TNK1 TNK2 TNNC1 TNNC2 TNNI3K TOP1 TOP1MT TOP2A TOP2B TP53 TP73 TPH1 TPH2 TPI1 TPK1 TPMT TPO TPT1 TRAPPC3 TRDMT1 TRHR TRPA1 TRPM4 TRPM8 TRPV1 TRPV2 TRPV3 TRPV4 TSHR TSPO TSSK1B TTK TTLL3 TTR TUBA1A TUBA3C TUBA4A TUBB TUBB1 TUBB3 TUBB4B TUBD1 TUBE1 TUBG1 TUFM TXK TXNRD1 TYK2 TYMP TYMS TYR TYRO3 UCKL1 UGCG UGDH UGT1A1 UGT1A9 ULK1 ULK2 ULK3 UTRN VAMP1 VAMP2 VARS1 VCAM1 VCAN VDAC1 VDR VEGFA VEGFB VKORC1 VKORC1L1 VLDLR VTN VWF WARS1 WARS2 WEE1 XDH XIAP XPO1 YARS1 YARS2 YES1 YWHAB ZAP70

Column: Table_1.xlsx-S17-Fosta_target_Kinase_gene_symbol_PMID_26516587_Supp_Table_3
Caption: 2256 differentially expressed genes were found in non-ICU and ICU patients, respectively (details in **Supplementary Tables 1–3**)  Click here for additional data file
Genes (20): CDK1 CDK4 CSK CSNK2A1 GSK3B IKBKE IRAK1 JAK1 JAK2 JAK3 MAPK14 PIM1 PRKACA PRKCD PRKCE PRKCQ PTK2B RAF1 SRC SYK

Column: Table_1.xlsx-S17-KINOMEscan_identifier
Caption: 2256 differentially expressed genes were found in non-ICU and ICU patients, respectively (details in **Supplementary Tables 1–3**)  Click here for additional data file
Genes (15): CSK CSNK2A1 FYN GSK3B IKBKE IRAK1 MAP2K2 PIM1 PRKCD PRKCE PRKCQ PTK2B RAF1 SRC SYK
